Paper: PMC11992159
Source: Rummagene, which extracts columns of genes from supplementary tables. Genes are given as human symbols even where the study used another organism, and not in the table's order.

Column: 41598_2025_90300_MOESM1_ESM.docx-1-Genes
Genes (22): ANKRD28, ATP1B3, BCL11B, CD55, CD8A, CEMIP2, CLDND1, COPE, DUSP4, ETS1, GPR65, HNRNPM, ISCU, KLRD1, KLRK1, LDLRAD4, LIMD2, NDUFV2, RNF19A, TRAT1, XCL2, YWHAB

Column: 41598_2025_90300_MOESM1_ESM.docx-2-Genes
Genes (38): ABCG1, ABLIM1, AUTS2, CMTM8, CTLA4, DDX3Y, DDX60, EGR1, FOXP3, GEM, GFI1, GK, HERC5, HERC6, HGSNAT, HLA-DRB1, HSPA1A, HSPA1B, HSPA6, IFI44, IFIH1, IFIT1, IFIT2, IFIT3, IFNG, IKZF2, ITM2C, LAYN, LIMA1, MAGEH1, NR4A1, OAS2, OASL, POU2F2, RALA, RPS4Y1, TBC1D4, THBS1

Column: 41598_2025_90300_MOESM1_ESM.docx-3-Genes
Genes (48): ABCG1, AGPAT5, ASB2, ATP1B3, BAG3, CCL4L2, CD55, CDCA7, CMC1, CTSW, CXCR3, CYP51A1, CYSTM1, DDX3Y, DNAJB4, EGR1, GALNT2, GNLY, GZMB, GZMH, GZMK, HES4, HIPK2, HLA-DRA, HSPA1A, HSPA1B, IFNG, INSIG1, LAYN, MACF1, MGAT4A, MT-ND4L, MT-ND5, MT2A, NABP1, NR4A1, PABIR3, PRR5L, PRXL2C, RFTN1, RPS4Y1, SH2D1A, SYNE2, TBC1D10C, TNFSF9, TRAF3IP3, TUBB2A, YBX3
